Paper: PMC7487684
Gene lists read by software from the paper's tables and supplementary files (Rummagene). Names were converted to human gene symbols, whatever the organism studied; row order is not kept.

Column: 12915_2020_844_MOESM4_ESM.xlsx-AC33_public-Gene
Caption: For this, we performed whole-exome sequencing (WES) on four samples (AC27, AC31, AC33, and AC3**4**)  Additional file 4. Whole exome sequencing mutations
Genes (36): KCNB2 TP53 OR51L1 HINFP WRAP73 NAV3 TTLL13 OR5B17 SPIRE2 USP20 PKHD1L1 APC ROGDI AKAP9 CACNA1E ELOVL6 PRR12 SYNE1 TRPV6 NRAS RHOG ZNF454 PAMR1 BPTF NCOR2 COL6A6 CPA3 KDELR1 OR56A3 F2RL2 MAP1A WDR87 SPMIP7 FREM3 CHST4 NDUFB6

Column: 12915_2020_844_MOESM4_ESM.xlsx-AC33_Ad_private-Gene
Caption: For this, we performed whole-exome sequencing (WES) on four samples (AC27, AC31, AC33, and AC3**4**)  Additional file 4. Whole exome sequencing mutations
Genes (70): CHCHD4 SRSF4 ASH1L DNAH1 SLFN5 EHD3 WDR41 MARVELD3 ADAM11 PAK4 NMT1 ANKMY1 IGHMBP2 PRR22 ANGPTL7 TRPM7 TRPS1 STPG3 BIVM SAXO6 HERC1 GRIN2B SYNE1 CSPG4 BLTP3A LAMA5 AGR3 XDH TEKT5 TOGARAM1 UTRN PNMA8B ZBTB37 TTN CCDC88C PTGDS SCO1 SPRED3 EBNA1BP2 CTC1 DPP6 RAP2A INPPL1 BLTP2 TRAF5 GPR37L1 ZBBX TNS1 MEGF8 ZNF677 EVX1 OTUB1 IQSEC3 DHX8 HSPA12B DYRK1B NID1 NF1 ANKRD45 FAM13C PTK7 AHDC1 DHX37 TENM1 C16orf86 PLPP4 DCAF6 IL24 RNF145 NLGN2

Column: 12915_2020_844_MOESM4_ESM.xlsx-AC33_Ca_private-Gene
Caption: For this, we performed whole-exome sequencing (WES) on four samples (AC27, AC31, AC33, and AC3**4**)  Additional file 4. Whole exome sequencing mutations
Genes (87): PRSS53 TTN COL25A1 ANKHD1 PLA1A ZNF85 DHX36 B4GALNT4 OR5B21 AARD GPR132 DNAH9 APOB LACTB2 MRPL16 ADGRG7 CFAP97 SESN3 FAM194C DCAF4L2 TP73 ARHGAP32 DIRAS2 SHMT2 DHX30 GCNT3 DPP9 UPF2 LDB2 PKD1L3 PHF11 PMPCB ABCA13 TRMT1 DDX39B DENND1B SEC31B HELZ2 TMPRSS6 AJAP1 SYMPK DNAAF3 PALM2AKAP2 RAPGEF4 NHS H1-7 AFDN SYCP2 TRPV3 DNM1L FNDC3B ANKFN1 ZNF850 SYNE1 NLRP1 PLEKHG2 MUCL3 OPCML SLC7A9 TGFB2 PDCD11 ARHGAP18 NSUN6 PLXNA4 HCN4 TLCD1 HCRT CLMB KMT2B LSS KCNC2 PVR MED4 PCDHA2 ABCA10 ACVR1 SGPL1 DDX18 CBFA2T2 NUS1 DOCK9 FMO1 RUSC2 CRISP3 RIMS1 AUTS2 PIGA

Column: 12915_2020_844_MOESM4_ESM.xlsx-AC34_public-Gene
Caption: For this, we performed whole-exome sequencing (WES) on four samples (AC27, AC31, AC33, and AC3**4**)  Additional file 4. Whole exome sequencing mutations
Genes (62): ALOXE3 APC H2AJ C6orf58 TWIST2 LRRC7 HEYL HK3 LRFN2 DENND2C COL18A1 LTBP4 CASKIN1 CYLC1 ZHX3 ABCB4 PCDHB4 YLPM1 EIF4G1 C1R KIRREL3 FOXK1 ELOVL2 C1QTNF2 AHCYL2 NAPSA GDAP1L1 ZNF133 ANK1 RTN4RL1 TTN XKR7 LEPR ODAD2 SCAF4 SFSWAP ZNF521 ANKRD55 PCDHA4 CFAP221 TPO RNF112 PTPRM PRDM13 TRAF2 SRSF9 MYH13 ESRP1 GJD4 ZNF343 DNAH11 TP53 AGPAT4 JUND TOR1AIP1 BRINP3 MAPT ORM2 FREM3 HEBP1 POU4F3 GID8

Column: 12915_2020_844_MOESM4_ESM.xlsx-AC34_Ad_private-Gene
Caption: For this, we performed whole-exome sequencing (WES) on four samples (AC27, AC31, AC33, and AC3**4**)  Additional file 4. Whole exome sequencing mutations
Genes (92): DEUP1 HCRT MLKL CD93 MYH10 MED4 ERVFRD-1 INPP5F HTR3A GRID1 ACAT2 ATP13A5 FHL1 TLK2 PTAR1 RASL12 IRS1 APBB3 PCBP1 FAT2 PTPRQ GABRQ CNKSR2 CCDC61 VCAM1 SFSWAP AGAP3 ARL14 CUL9 ZNF516 GMPPA LSS AMOTL1 CAMSAP3 MYPN ZNF527 EPYC EPB41L5 PCDHGA12 GAPVD1 TTN HNRNPC ZNF225 PRAMEF12 ECI2 PSMD2 HAS1 RASGEF1C SHPRH SLC30A10 ABCA7 DNAJC6 PDP2 FABP7 LRP4 CNTN1 GPR155 NMUR1 BCORL1 MFF MEF2C ABCB1 NCAPD3 SLC4A10 TCF12 CFAP45 C6orf141 FBXO21 ZFYVE26 INSL3 CECR2 SLC45A2 CEBPZ CFH GMIP NAV1 FOXRED2 IL17RA HCK ADAMTS3 GPR171 MUC12 TDRD12 KIF21B NUDT13 HSD17B2 MRPL37 SLCO6A1 XCR1 NT5C3B HBG2 ZNF234

Column: 12915_2020_844_MOESM4_ESM.xlsx-AC34_Ca_private-Gene
Caption: For this, we performed whole-exome sequencing (WES) on four samples (AC27, AC31, AC33, and AC3**4**)  Additional file 4. Whole exome sequencing mutations
Genes (89): ZFP91 ZNF626 DNASE1L3 GLRX3 IL2RG COMMD4 SLC38A9 NRG1 TSTD2 ASB10 MED12L EDEM2 NLRX1 IRS1 NRDE2 EPHA4 BMP6 DEPDC1B BCO1 TUB FNDC1 TATDN3 ACTL8 PIK3CA EVI5L CCSER2 CDH23 PCDHB16 INTS13 IKZF4 ATXN2L KPNB1 IVL GJB4 SUOX DISP3 HYKK THOC2 TAP2 LGI1 STAB2 SLC47A2 VGLL3 MICOS13 PRKCG NRXN1 CD34 ARHGAP45 LTC4S ZNF107 NPSR1 MCM8 RASGRP4 REXO1 POLR1B TYRO3 COLEC11 ACTR8 TBL3 MYOC VPS13B ROS1 IRS4 PIK3CG RYR2 MOV10 AGBL5 CETN1 RHOBTB2 DDX43 STON1-GTF2A1L KCND2 UBP1 STAP2 ZNF157 NLRC3 CHERP PTF1A GHDC HERC3 MUC22 DUOXA2 GPATCH8 PAX6 SLC36A1 PAX2 MAST1 PDE6C CFAP20DC

Column: 12915_2020_844_MOESM4_ESM.xlsx-AC27_Ad_private-Gene_refGene
Caption: For this, we performed whole-exome sequencing (WES) on four samples (AC27, AC31, AC33, and AC3**4**)  Additional file 4. Whole exome sequencing mutations
Genes (63): CLSTN3 THSD7B SANBR PEX6 ERC1 COL17A1 MOCOS ZNF436 NLK TSPAN18 ZSCAN2 FAM184B SH3PXD2B SNX18 HECW1 SMAP1 OR2L8 ISYNA1 GOLGA1 RYR2 SPAG9 USP24 ZNF77 BAZ2B ZBTB16 MAP4K5 DIP2B ARHGAP33 NUP98 HPN TNN TAOK1 HERC2 TSN FGF6 BMP10 PCDHAC1 OSR1 TAF4B DORIP1 CD93 TRIM72 MED12L PDYN HS3ST3A1 CYTIP EXOC3L4 PCLO CBLB ZEB1 NRXN1 TMPRSS7 TTN SLC7A7 PARD6B THBS2 CD1D PTH2 ERICH3 WRNIP1 CYLC2 SAMD4A DDI1

Column: 12915_2020_844_MOESM4_ESM.xlsx-AC27_Ca_private-Gene_refGene
Caption: For this, we performed whole-exome sequencing (WES) on four samples (AC27, AC31, AC33, and AC3**4**)  Additional file 4. Whole exome sequencing mutations
Genes (90): SF3B1 SLC8A3 KIF16B FBXW5 CHST6 ADAMTS2 PJA2 CLDN12 KANK1 SPRY4 TENM2 TMEM184C ABCF3 SMARCA5 NAP1L5 UBA2 RHOBTB2 THSD4 PKN1 RESF1 LIPN TRIM58 ZNF850 QRICH1 TMEM130 ADRA1D KIAA1614 NFATC1 DAPK1 SPPL2B GMPS ATM TMEM132C LRFN1 LEMD3 SETD2 ZNF268 MC2R ZAR1 RCOR3 CUX2 TTC28 ZNF331 SHMT2 ZNF160 PTPRD TUT7 ABCA13 KMT2D LSM14A HDAC9 BICD2 NUP62CL GREB1 SERPINA2 TTC21A DNAH1 ZNF318 ADAMTS18 MAP3K3 CFH NPR1 ELF4 MATN4 TTN CIMIP2B ZNF665 AP4M1 RELN GK2 SEPTIN4 TBX3 SOX11 FAM120B ADHFE1 COP1 ALDH3A1 MMP26 ZBED6 NRG2 HTR2A PDZD7 NCAPG SLIT3 HOXA1 IRS1 DENND4A RAET1E OR4C15 LPIN3

Column: 12915_2020_844_MOESM4_ESM.xlsx-AC31_Ad_private-Gene_refGene
Caption: For this, we performed whole-exome sequencing (WES) on four samples (AC27, AC31, AC33, and AC3**4**)  Additional file 4. Whole exome sequencing mutations
Genes (55): TWNK KMT2D TAF4 DAO CTPS2 CNTNAP2 ADCY1 NCKAP5L MAB21L1 HAP1 OR10K1 GPR139 ZNF423 GNAS PEX5L AXL NHLH1 GNAQ RAX2 LRRC4C TAAR5 KEAP1 ROBO1 MAGEC1 DNMBP SPAG16 PCLO MACROD2 PKP3 ZNF592 TEX14 FAT4 ABCA9 PNPLA8 GCC1 MAGI1 PIK3CB TMEM214 GRM3 MCM7 CCAR2 OBSL1 C6orf15 DDX24 FAM8A1 BMP1 ABHD16B TIFAB VCF1 WNT3A TTN ZNF107 ADAMTS20 GPRC5C GRM7

Column: 12915_2020_844_MOESM4_ESM.xlsx-AC31_Ca_private-Gene_refGene
Caption: For this, we performed whole-exome sequencing (WES) on four samples (AC27, AC31, AC33, and AC3**4**)  Additional file 4. Whole exome sequencing mutations
Genes (31): PLXNB1 GLRA2 IL23R SLAMF1 GCC2 ALDH3A2 MTSS1 ARNT2 PHC2 MAMLD1 PRKCZ SMURF1 CELSR1 ANGEL1 PAK2 USP8 H3C4 ITGBL1 ZNF850 MROH5 PKHD1 MPRIP ZFP36L2 PRX SH3GL2 CD79A CHD4 CFAP92 TBC1D1 NAP1L2 POLR1G

Column: 12915_2020_844_MOESM3_ESM.xlsx-CRC_Panel_seq-Gene
Caption: of adenomas and their matched carcinomas using a 100-gene CRC-specific panel. We found that TP5**3**  Additional file 3. Panel sequencing mutations
Genes (25): TP53 FBXW7 ATM KDR SYNE1 PIK3CA PTEN CARD11 SOX11 NRAS TCF7L2 TGFBR2 KRAS ERBB4 APC HDAC3 AMER1 UGT1A1 POLE2 GNAS PLK1 MUC16 BRAF CDX2 SMAD4

Column: 12915_2020_844_MOESM3_ESM.xlsx-Sanger_Seq__validation-Gene
Caption: of adenomas and their matched carcinomas using a 100-gene CRC-specific panel. We found that TP5**3**  Additional file 3. Panel sequencing mutations
Genes (26): AXIN2 KRAS ARID1A POLE TP53 CARD11 UGT1A1 FBXW7 KDR BRCA2 HDAC3 ERBB4 SOX11 HDAC2 PTEN BRAF DAPK1 ERBB3 TCF7L2 TET1 CDX2 EPHA5 EGFR PXDN AMER1 ADAM29

Column: 12915_2020_844_MOESM3_ESM.xlsx-CRC_Panel_Seq_Multi_Sampling-Gene
Caption: of adenomas and their matched carcinomas using a 100-gene CRC-specific panel. We found that TP5**3**  Additional file 3. Panel sequencing mutations
Genes (11): KRAS TP53 SOX11 PLK1 ERBB3 FBXW7 NRAS GNAS CSMD3 APC TCF7L2

Column: 12915_2020_844_MOESM5_ESM.xlsx-CNA_from_CNVPanelizer-genes
Caption: results to identify copy number alterations (CNAs) using CNVPanelizer [37] (results in Additional file **5**)  Additional file 5. CNA Panel sequencing
Genes (35): WNK3 STAG2 APC TP53 SMAD2 PTK2 MCF2 ARID1A GNAS LRRK2 MAP2K4 EGFR AMER1 CDX2 TENM1 DNMT1 ATM ADAM29 POLE2 CARD11 PTPRU EDEM2 MMP9 HDAC2 WFDC2 VPS13B NOTCH3 PTEN SMAD4 BRAF STK11 POLE ERBB3 GLI3 TNRC6B
